Paper: PMC13692885
Source: Rummagene, which extracts columns of genes from supplementary tables. Genes are given as human symbols even where the study used another organism, and not in the table's order.

Column: v1.xml-Table_1-Family; v1.xml-Table_2-Family_ID
Genes (6): ATP5PF F2 F3 F5 F7 F8
